Paper: PMC7393819
Source: Rummagene, which extracts columns of genes from supplementary tables. Genes are given as human symbols even where the study used another organism, and not in the table's order.

Column: 12967_2020_2453_MOESM5_ESM.xls-Table_S4-Unnamed_6
Caption: we next focused exclusively on DMPs located in promoter CpG islands (i.e., DMPs in TSS1**5**)  Additional file 5: Table S4. List of 6784 DMPs located in promoter-associated CpG islands
Genes (1758): GALNT16, PTF1A, NOS1, ATP8A2, MSC, CLMP, KCNA5, CNTN1, CHODL, NXNL2, CASR, CXCL14, MADCAM1, CPZ, CNR2, VAX1, SALL3, LMX1A, RNF220, RGS11, THY1, RAB6D, RIMS1, HYAL2, HOXD3, RSPO3, ASPNAT, NKX6-1, DMRT2, KCNA6, OGDHL, PRIMA1, CHRNA3, CCDC8, FADS6, ZNF134, DRC1, SYT6, AHNAK, COX6B2, GJD2, GPR6, SLC18A3, RPRM, ZKSCAN4, C14orf39, KIT, SLC5A8, NXPH3, TAFA5, SH2D4A, ZNF610, CACNA1A, ST3GAL4, COBL, TMEM179, EFHD1, GUCY1B1, RALYL, RIPPLY3, OSR1, IGSF21, NMRK2, KLHDC7B, HTRA1, SLITRK1, AIRE, GRIN3A, CDK20, RSPO1, DYSF, LHX2, INSC, ALX1, KCNJ2, CHST13, NPAS4, RRP1B, UNC79, DPYSL4, ACTA1, AVPR1A, KCNA4, KDR, NEBL, DNASE1L2, ADGRL2, ANKMY1, TAFA4, P2RX2, FOXC2, ELAVL4, SDC2, DRD1, B4GALNT1, SV2C, PEX5L, MACROD2, CDH7, UCN, RASGEF1C, SLC32A1, CNTNAP2, CPLX2, ENOX1, AARD, OLIG3, CDH6, CNPY1, C19orf67, PDE10A, EVX2, GRIN1, EDIL3, DYDC1, SUSD5, RUNX1, ZNF790, PYY, SVEP1, MEIOB, PDPN, AQP5, TBXT, SHC3, YBX3, FIGN, SIM2, PHOX2A, LOXL2, MN1, WWC2, ZFP82, CELF6, ARHGAP20, KCNK4, ADAM33, ASTN1, CXCL2, PTGFR, SLC22A3, RIPPLY2, BMPR1B, PLAAT1, FOXB1, SYCP1, DOK6, MAL2, POU4F1, FOXD3, SLC13A3, KANK1, RAI14, TRHDE, CRMP1, DLGAP4, COL24A1, SYT3, ANKRD45, CDH8, SHISAL2B, RNF175, SOX11, LYNX1, TBCD, THBD, PLPPR5, FBXO17, COL5A1, SPAG6, TENT5B, HS3ST6, SPART, CLDN23, DKK3, SLC46A2, GFPT2, PLXNC1, PTH1R, PTPN14, MTNR1B, HRH3, KCNT1, CBS, NRCAM, EN1, GRID1, NID2, VSX1, CALCR, ADAM19, GRIN3B, DRD5, LAMA4, PTPRM, VIPR2, DPP10, ERC2, ZNF229, PPP1R16B, COL2A1, EPHA10, PRLHR, SPAG17, SNCB, PCSK6, DSCAM, MGAT5B, GFRA1, NTRK2, SCARA3, CRABP1, ADAM12, MMP23B, JAM2, SNRPN, SNX32, PHF21B, ANKRD18B, KCNG1, TBX1, SHISA9, RNF39, NCAN, DES, PAX1, LIN7A, GDF10, LAMB1, GPR88, ZBTB8B, DBX1, HTR5A, KCP, ARHGEF4, TIAM1, SNTG1, SOX1, LMX1B, HOXD4, COL26A1, SYCP2, NID1, RBM24, CADM1, FBLL1, VSTM5, ZNF256, ADAMTS3, ALDH1A3, SPTBN4, GPR176, RHOU, MACROH2A2, WNT7A, TBX2, NKX2-2, PRSS12, ROBO2, DOCK2, ZNF365, VWDE, TRIM58, SERTM1, CNTNAP5, RGS17, KITLG, XKR7, CCN1, HECW2, KCNIP1, ZFP41, PITX2, ZSCAN12, CASZ1, CELF4, IQSEC1, FJX1, LRRC71, STAG3, ZFHX4, VEGFC, NRSN1, NPPC, FAM181B, CNRIP1, NOX4, DAB1, ODAD2, ZNF513, TRPV4, CA4, ZDHHC22, DUOX1, PPP1R3C, MAD2L2, EML1, ADHFE1, ADCY2, DLX6, TUSC1, MYH14, ZNF853, CLSTN2, LOC728392, CDH13, CDH23, CHRDL2, ZSCAN1, NOTCH3, GPR37, ZNF530, LAYN, XKR5, COL4A2, NGB, ZNF154, WDR86, KIF26A, CWH43, SKOR1, RIMS4, GBX1, ZNF75A, NPR2, RGS22, VIM, SCGB3A1, NSD1, FAM20C, PKP1, MAJIN, IMPACT, NELL1, CR1L, BNC2, PAX6, ASCL4, NEFL, PAQR5, MAPK4, RNF157, IL1R1, ROBO3, ACTL9, GJA4, PRKAR1B, B3GNT4, NUAK1, SFRP1, ADCYAP1, PRKCB, TRH, SFRP2, SKOR2, PPP2R2B, HOXA4, NSG1, NPY5R, ERRFI1, DPYSL3, ALKAL1, MDFI, CPEB1, MDGA2, CYP4F22, VPS16, TMEM108, PLCB1, ACAN, ZNF804B, PLSCR4, CLIP4, LVRN, NAV1, ETNPPL, UCHL1, SLC6A2, CCDC3, CDHR1, PTPRN, LARP6, ECE2, RASGRF2, DCHS2, RGMA, DNAH11, DISP3, SLC1A6, GPM6A, DUSP26, UNC13A, LRRK2, CYP7B1, S1PR1, FOXF2, SLC30A2, CLEC14A, UNC5A, DAAM2, ELOVL2, SDK2, KCNV1, KCNJ12, P2RY1, KCNH2, KIF1A, DACT2, KCNK12, GLRB, PAPPA, ZFP30, RNF150, TAMALIN, TM6SF2, HTR1E, PFN3, SYT14, ARRDC4, ZDBF2, HHIPL1, CIDEA, ZNF385B, NPY, ZNF536, PEAR1, SALL4, FSTL1, GAS1, CTSL, DDX25, TBX15, DPYSL5, EGLN3, OPCML, SLC24A4, PIK3R5, DKK2, POU3F2, SBSPON, ZFR2, GAMT, TCF24, DMRTA2, RBP4, LEPR, ANO1, AUTS2, GDNF, PCDH8, PCDH9, GAL, TDRD10, LRRC8E, MSX1, NECAB1, WIF1, PLPP4, NTSR1, SHISA2, NHLH2, FAM43B, HCK, LEP, CYP11A1, PHACTR3, C8orf88, RAB11FIP4, NXPH1, NALCN, GRIN2C, KCTD11, KCNK2, DLK1, PLD5, LRATD1, SALL1, MOGAT1, P3H2, IGDCC3, LRRN2, ADGRA1, GDF1, GPR139, SLC9A2, HOXD13, ZNF671, HCRTR2, PKIA, COL4A3, LRFN5, FBXO39, ADRA2C, ZNF611, NPR3, NEUROG3, GALNT17, KCTD8, RYR1, CAMKK1, SLITRK5, SYNDIG1, RARRES1, GALNT9, OLFM1, RYR3, HEYL, GABRD, HOXD1, PKNOX2, ZNF880, DYNLT5, OTP, RADIL, TRAM1L1, PTPRT, FOXG1, WHRN, ZNF347, QRFPR, BNIP3, TLX1, FZD1, FKBP9, NRG1, HTR4, EGFLAM, TAC1, NKX2-6, MMD2, CNNM1, HTR6, ZNF135, ADD2, SHC2, ADCY8, BSX, KCNE1, WRAP73, NCOR2, ZNF461, ADAMTS12, PXDN, CYP1A1, LRRC10B, NPTX1, ADRA2B, MPV17L, C14orf132, CPT1C, TMEM130, CLDN3, NPTX2, PUS3, ECHDC3, DNALI1, SARM1, SRRM4, GSG1L, FRMD3, SIX2, FZD8, PAX3, HCN1, CNMD, ADRA1A, PRDM12, FOXE1, TRIM9, GALNTL6, PREX1, ZNF518B, MOS, TIGD5, NKAPL, RIC3, ST6GALNAC5, GDF6, NKX2-8, C9orf50, SLC12A5, ADAMTSL3, ADAMTS18, COL14A1, RGS9BP, BOC, BARX1, TCF15, DGKI, SLC10A4, SIM1, RAB37, KIF5C, PDE4A, SOX14, SLC6A11, EGFL7, NKAIN3, ANO3, HOXB13, ARL4C, CPLX1, NTRK3, CDH4, INSM2, PDZRN3, FLT3, EVC2, CRISPLD1, ZNF239, CAMK4, CDK5R2, SP9, ZNF232, TFAP2C, TUSC3, ZNF382, ADRB3, ITGA9, ECRG4, RFTN1, ASTN2, CEP15, ZNF677, GPR12, DPYS, CNGA3, MMP16, DOK5, ZNF354C, PLEKHG6, ZFP42, ZNF287, CYP26B1, TTPA, BMP3, MAFA, FMN2, ESRRB, LRRC3B, NSUN7, FGF19, EN2, KCNC2, GUCY1A2, KLF4, HOXA5, TLX3, GPR27, NKX2-1, SNX31, UNC5C, ATP10A, ZNF470, AHNAK2, GPR75, ZNF841, FOXF1, NLRP14, FN3K, SHD, SCG3, NLGN1, ZNF215, TMEM121, LIFR, ABCC8, GIPC3, DPP6, UTS2R, CALCA, KHDRBS2, DYNLRB2, ADAMTS10, TACR1, NPAS2, PCDH10, MEIOC, ZFPM2, USP44, HOXD11, ELAVL2, GYPC, GRM7, KCNIP4, RUSC1, VASH1, GRM2, GHSR, BOLL, HOXB8, UNCX, TGFBI, AP3B2, MATN2, NDNF, TDRP, ONECUT2, ZNF177, ROR2, TMEM26, TSHZ3, RIMS2, HBQ1, IRAK3, XKR4, KCNK3, PER3, SLC7A10, IGFBP5, NGF, HHIP, ALDH1L1, CACNA2D3, SOX13, GABBR2, PTGDR, ZNF570, INHBB, CLXN, ADAM11, RUNX1T1, FAM184B, THBS4, LTBP3, CNIH3, CD164L2, TENM4, IRX6, RASEF, PIK3CD, MINAR1, KCNA7, SRD5A2, CARTPT, MTCL2, GRIK4, GATA3, DSCAML1, ALOX12, RASL11B, STOX2, CADM2, DAGLA, BOK, ACSS3, CBLN1, ZNF582, SYT9, SLC13A5, TSPYL5, NKX2-5, FADS2, DOCK3, TAFA2, DAPK1, HTR1A, CCDC180, SMIM43, INA, KCNT2, CABLES1, SLC22A17, DNAJC5, PVR, HOXD9, NPBWR1, LINGO1, ECEL1, TTC9B, CPT1B, ST8SIA6, RARA, ADAMTS5, BHLHA9, SLC7A14, ALDH1A2, BCL9L, TRIM67, PDE3A, TBX20, KCNQ2, DEPDC7, BCAN, NEXN, SYN3, CYP2S1, GABRG3, HSPA12B, ACTL6B, PDE4B, COL18A1, RASGEF1A, CDO1, DLEU7, TMEM229A, KCNA1, AMER3, SLC7A2, COL25A1, ADGRB3, MAP9, ISL1, ASIC2, RHOB, GAD2, ROBO1, GPR149, HOXB4, B3GAT1, WASF3, KCNN2, PRDM16, ELMO1, ADRB1, GBX2, FIGLA, C12orf42, PTCH2, PAQR9, SLC5A7, CRIM1, LHX1, STAT5A, TMEM132D, SLC6A1, DOC2B, OTOP1, LHCGR, PLXNA4, CFAP46, MYEF2, PAK5, ARK2C, TDRD5, KCNC1, SYNDIG1L, KCNK17, C10orf53, FEZF1, PON3, KLF11, CXXC5, LHX5, PCDH7, SCTR, IHH, EFEMP1, HOXA3, CADM3, NEUROG1, MOCS1, BEND4, ZNF469, PLD1, GNB4, CCDC178, REM1, EPHA6, TMEM59L, LDLRAD4, LRFN4, SCARF2, FOXL2NB, SPOCK3, TPBGL, CRYBA2, KCNS2, BACH2, GAL3ST3, SLC38A3, WSCD1, ZEB1, CHST9, LRIG3, KLHL1, MEGF10, RARRES2, HMGCLL1, GLB1L2, SP8, GPR25, KCNH5, ALK, SPOCK1, NTNG1, VWC2, FOXL1, FAM228A, BMP7, CXCL12, HMX2, NKX1-1, PRR18, LATS2, SOX21, CPE, RAVER1, SNCAIP, DZIP1, SH3BP4, HS6ST3, RSPH9, RXFP3, LY6H, WDFY3, DDIT4L, GRB10, HOXC8, APCDD1L, EGR4, PYGO1, DCLK1, SNTG2, SLIT2, TMEM215, CRYGD, KCNA2, CHD5, CRHR2, CHSY3, BACE1, ZNF529, CGREF1, BASP1, TEKTL1, HMGA2, FBLN2, DNM3, EPDR1, CCKBR, JPH1, NKAIN2, LRRC2, FERMT2, SYNM, ZNF334, ABO, BARX2, COL6A5, HRH2, UNC5D, INSR, B4GALNT2, ZIK1, SST, ELAVL3, EMILIN3, AGAP1, ISM1, ARHGEF25, TRIM71, ZNF829, FGF5, WNT6, PTPN13, GRIK2, ADARB2, GRM4, ZNF471, PRDM6, FEZF2, ANKRD60, PRSS23, ADRA2A, KCNB1, NRXN1, TEKT4, NEFM, SYN2, ZNF793, RNF144A, PPIC, HS3ST1, PRR35, CTSF, PREX2, WDR17, AMPH, CA10, GRIA2, HOXC13, GPR62, MAFB, PRICKLE1, RUNDC3B, IGFBP3, HS3ST3A1, ZNF835, CD8A, FLI1, COL6A2, IRF4, LRRFIP1, FBLIM1, ACTN2, PLXDC2, ONECUT1, GNAI1, CRACR2A, BEND5, RYR2, DCDC2C, CHST8, LOX, EYA4, AMER2, JAKMIP1, SSTR2, SNAP25, PRKG1, STAC, ADGRB1, ENTPD3, GATA5, FBXL7, COL15A1, DTNA, RASSF10, CACNA1E, OSMR, SIGIRR, OCA2, TFPI2, PRR16, ATOH8, C3orf80, ZFP28, GDAP1L1, SLC22A16, ADGRV1, CACNG3, DIO3, GALR1, ST6GALNAC3, POPDC1, PRTG, JCAD, NMBR, PDZRN4, DSEL, HDGFL3, FSTL4, RASD1, LRFN2, HCN4, BRINP2, KIF12, COL4A4, SORCS3, MCHR2, RASGRF1, POMC, LRRC38, GABRA5, LHX8, CARD10, PRDM8, NETO1, ST8SIA3, POM121L2, HMX3, CALN1, MGAT4D, UCP1, CCDC184, EOMES, ZNF667, ZNF418, NINL, EBF2, SLC6A4, MPPED1, IRF2BPL, YPEL4, HSPA2, ZIC5, CABP7, MAL, JPH3, CBFA2T3, SCRT1, PNPLA5, GPR4, LRATD2, GRM1, ALPL, DMRT1, CTNND2, FBN2, INSM1, ADAMTS9, FLRT2, CD34, LRP12, CHRNA4, TCEA2, ELOVL4, PCSK2, ST6GAL2, CRACDL, DRD2, SEC31B, IRX4, CDH2, SMPD3, ITGA8, SLC49A3, GRM6, GULP1, ZIC1, DAW1, BNC1, EID3, COMP, DYDC2, CLDN10, EDNRB, ZNF502, SCNN1B, COL5A3, ANKK1, DMRT3, VGLL3, CHST3, EMX2, SLCO4C1, ZNF71, LAMC3, FREM2, KIAA1217, PRMT8, PODN, SYNPR, BAHCC1, KCNK1, CCDC177, SOX17, KY, SFMBT2, TMEM200A, DLX5, LIN28A, VSTM2B, TNFSF11, RNF212, ZNF549, TMEM132E, POU3F1, FOXL2, CNTN4, RGS7BP, AJAP1, CSMD1, PCOLCE2, VAX2, DHX40, TWIST1, TCERG1L, EDARADD, SELENOV, ALX4, CHP2, FAM135B, ADM2, PNMA2, UNC80, PARVA, ZKSCAN7, MMP2, PDE4D, RBFOX3, KCNF1, CELSR1, FGF2, SLC15A1, RBPMS2, SYT15, LHFPL4, EFCC1, ADAMTS20, SPSB4, ADAMTS2, ST8SIA5, C8orf34, C1QL1, INSYN1, GPR78, MYRIP, MT1M, EGR2, ZNF662, CYP24A1, SSH3, FLT1, PCSK1, DNAH8, RAB32, KCND2, TBX4, CFAP100, L1TD1, FBN1, ZBTB16, DRGX, GPX7, NRG3, SCAND3, LRRC8D, CBLN4, GNAL, CNR1, FAM20A, DTX1, PENK, PAX2, NCAM2, FAM47E, DSC2, PRDM13, MAN1C1, SLC6A3, SDCBP2, IRX1, CDX2, NR2E1, SLC47A1, CELF2, BCAT1, ATOH1, BARHL1, PROK2, ADAMTS14, NRN1, CACNG8, DOCK1, ABTB3, CNKSR3, IRS2, INHA, FAM43A, FNDC1, KIRREL3, PCDHGA7, SLIT1, GNMT, ST8SIA4, ZSWIM2, ANKS1B, RORA, ADCYAP1R1, SUSD4, GALR2, TACR3, HOXD12, EFS, FOXI2, TCF4, MLXIPL, CPXM1, TP73, EVA1A, HS3ST4, ZNF606, BDNF, PXYLP1, ZNF879, FUT9, ZNF454, RAMP2, NOL4, IGFBP7, FZD7, H1-0, PTPN5, INPP5D, HTRA3, CYGB, KLRG2, NKX6-2, RAX, MARK1, PAX9, FZD10, SNAP91, SSTR4, FFAR4, KL, TBR1, KANK4, WIPF1, CLEC2L, AGBL4, TRIM17, SHISAL2A, NPFFR2, STC2, GNG7, WT1, MAGI2, MEDAG, SPDYA, SEMA6D, CSPG5, NEUROD2, PLOD2, RFX6, ANKRD34C, TMEM178B, KCNQ3, NWD2, ID4, MYOD1, PTCHD4, SHISA6, LBX2, CHRM2, GFI1, CLDN18, HOXB3, PDE1C, CCNA1, ITPRIPL2, SPHKAP, PTH2R, KCNQ5, TACC2, GLP1R, FAM174B, HMCN1, TTLL7, RELN, PDGFD, PKDREJ, DEUP1, FAT4, OSBP2, CBLN2, CHST6, MICU3, CFAP161, RSPO4, ASCL2, SAMD11, CCK, ASPG, CYYR1, HSPB6, PRKG2, CYP26C1, PALM, HECW1, FOXB2, BTBD3, KIFC3, HTR7, TUB, NDRG2, BAIAP3, ZNF141, GREB1L, UTF1, CFAP45, NKX2-3, LHFPL3, MEX3D, PAX7, AK5, NTSR2, CDIP1, SEZ6L, SLC6A15, IKZF1, SCN4B, TMEM74, HAP1, CCBE1, AKAIN1, MTMR7, CLDN11, ADAMTS16, PLAC9, GABRB3, PARD3, MEI1, SLC35F3, FAM163A, HOXC4, ESRRG, TRPA1, OPRM1, RGS6, ST8SIA1, EPHA8, ZNF415, FSIP2, GPS1, SLIT3, ANK1, LINGO3, NTM, GALNT13, CDH11, WNT9B, OLIG2, GLRA1, STAC2, EBF1, CH25H, MTUS1, FGF3, GRP, ZNF512B, CEP104, HAND2, NKX2-4, SGCZ, LUZP2, CPNE8, SYPL2, GRIN2A, SACK1B, KCNH1, PNMA8A, ZNF578, ZNF331, TMEFF2, OLIG1, ARHGEF10, PCDH17, NDRG4, SLC35F4, TRPC6, EBF3, ADAMTS1, BARHL2, ZNF569, CHL1, DRD4, CTNNA2, BHLHE22, KIF17, SYT10, TSPAN11, NR5A1, GSC, MLNR, ABHD12B, SYT12, PAPOLB, FAM162B, FSCN1, ASCL5, MAPT, FOLH1, PPFIA2, ZNF660, FGF12, PTGER3, SH2D3C, MPDZ, ZMAT4, MCTP1, CLVS2, HOXD10, PPP1R14A, SFRP4, SLC34A2, KRTCAP3, FRZB, GRIA4, GREM1, FBLN1, TNPO2, DBX2, PRPH, TWIST2, PLK5, PLA2G7, TRPS1, COL23A1, KCNA3, TUNAR, GSE1, CREB5, TPPP3, GCM2, ZNF804A, POU3F3, FOXQ1, SLC16A12, ZSCAN18, WDR72, MMP17, ERN1, ZNF528, RBP7, LRAT, HAND1, HSD11B1L, GMPPA, LPAR3, CLIP3, ATCAY, PTPRD, STK32B, SLC12A8, TOX2, GNAO1, EPHA5, KCNK13, RSPO2, GPR26, SCUBE1, THBS1, RBFOX1, EPB41L3, KCNS3, PGCKA1, HELT, SMIM17, EIF4E3, PGR, TXNRD1, ADCY1, COL12A1, CABCOCO1, NKX3-2, MGAT3, HBM, GADL1, GRIK3, C11orf87, GNG4, MYO3A, PTPRO, GLI3, PITX3, KIF19, ADRA1D, GSC2, CELSR3, INSYN2A, PDGFC, GJB6, ROR1, HOXA9, MEIS2, C1QL2, CFAP90, BRME1, CACNB2, SLC18A2, RORB, OTX2, CHGA, SMC1B, NPY1R, AGAP2, LYPD1, WNT2, SLC6A17, MPPED2, ZNF583, LRRN1, TMEM200C, MKX, WTIP, C4orf36, NRIP3, FOXI3, IGF2BP1, RNF180, FGF4, MFAP3L, FGF8, SPEG, ONECUT3, NALF1, GUCY1A1, ERBB4, IRX3, TACSTD2, IHO1, PIEZO2, WNT7B, TMTC1, NEFH, PDGFRA, ZNF568, KCNK9, M1AP, FOXE3, KBTBD11, HS3ST3B1, SLC9A3, PALM2AKAP2, CLDN5, VAT1L, SYBU, SLC35F1, WNT3A, DNAH14, POU4F2, ARPIN, LAMA3, TLL1, RNF217, IRX5, GSX1, COL4A1, SEMA3C, DLX4, VCAN, DCLK2, NOTO, TRIL, G0S2, EPHX3, GAS2, KCNK10, NKAIN4, HOXC10, EVA1C, ELMOD1, KCNMA1, PRR5, MAP1B, GLRA3, TUBB6, LYPD5, IRX2, TBX5, EVX1, MYH10, GPR83, VGLL2, GFRA2, NEGR1, NMNAT2, DMGDH, PRDM14, TAOK2, FERD3L, S1PR3, CDH1, UBE2QL1, ADAMTS8, KAZN, KCNJ6, NXPH2, MRAS, TMIE, GHR, ENTREP2, RAI1, DSC3, SULT4A1, CKB, BHLHE23, ZNF577, ALX3, CNTN5, VENTX, TMEM233, ZNF875, TMEM132C, ESR1, CALCB, PLPPR3, SH3GL3, TMEM150C, CUX2, FRRS1L, POU4F3, ST3GAL6, ARPP21, PLEC, ZNF625, CCSER1, TMEM171, ANKLE1, OPRD1, SNCA, SORCS1, GAS7, HYDIN, GRIK1, CHST2, MOV10L1, HOXD8, LAMA1, CCDC81, VSTM2A, TMEM196, ADCY5, C12orf56, GLB1L3, SIX3, ST8SIA2, BICC1, DKK1, SLC27A6, EPHA7, ASCL1, ZNF132, PCDHAC1, CPXM2, GPR158, NECAB2, EVC, IL12RB2, ITGA4, GAD1, EXOC3L2, FREM3, AGTR1, ZNF560, TMEM121B, STEAP2, ATP1B2, HMCN2, METTL24, NPY2R, GPC6, SATB2, ISLR2, SOX8, RUNX3, GSX2, PCDHAC2, MATK, CRTAC1, CHAT, C1orf94, GATA6, OPRK1, RGS20, BAALC, TBX18, FAM110B, TM6SF1, HOXC9, VSX2, ABCB1, SIX6, B3GAT2, MALL, TSPAN9, PROKR2, HS3ST2, ZNF665, NTMT1, TRPC4, SHANK3, LBX1, S1PR4, CCDC169
